Gene lists read by software from the paper's tables and supplementary files (Rummagene). Names were converted to human gene symbols, whatever the organism studied; row order is not kept.

Genes (6): DKK1, SERPINE2, ID3, DNER, COL13A1, SRGN
Column: EMBR-22-e50193-s003.xlsx-Dataset_EV2-Unnamed_35
Caption: 2 and adj. P‐value < 0.05, including those associated with EMT (Gröger set, Dataset **EV2**)  Dataset EV2  Click here for additional data file

Genes (35): CPED1, B3GALT5, LAMC2, KITLG, KRTAP2-3, DOCK4, SHC3, CORO2B, PLXNA2, TIE1, SERPINB7, SPP1, MYEOV, FGF5, EMP1, TM4SF1, PHLDA1, ARHGDIB, NAV3, CCND1, EDNRA, NTNG1, ITGA6, DUSP6, ANTXR2, BCL2A1, DCLK1, VEPH1, SLC28A3, MPP4, ZNF697, TRIM55, FGF1, NLRP3, TGM2
Column: EMBR-22-e50193-s003.xlsx-Dataset_EV2-Unnamed_36
Caption: 2 and adj. P‐value < 0.05, including those associated with EMT (Gröger set, Dataset **EV2**)  Dataset EV2  Click here for additional data file

Genes (30): LMCD1, SPNS2, TUBB2B, ANO2, LOXL4, H3C3, TP53I11, CSDC2, F2RL1, ALDOC, IRF6, SHISA9, PAPLN, RARRES2, COL8A2, ITGB6, DSC2, GLIPR2, CRABP2, PPL, SECTM1, TNFRSF9, LRIG3, PIK3IP1, SLC40A1, AFAP1L2, ASS1, GAL3ST1, CLMN, MTUS1
Column: EMBR-22-e50193-s003.xlsx-Dataset_EV2-Unnamed_37
Caption: 2 and adj. P‐value < 0.05, including those associated with EMT (Gröger set, Dataset **EV2**)  Dataset EV2  Click here for additional data file

Genes (33): ADAMTS5, SLC2A12, IGFBPL1, CXCL16, YPEL1, TTC9, TP53INP1, MEST, TGFB2, SPIRE2, ITGB8, MEGF6, JUND, PALM, ADAMTS15, SIPA1L2, CNN1, SAMD11, EFHD1, MYLIP, CDKN2B, L1CAM, YPEL3, TLCD2, PPFIA4, TNFSF9, C1QL1, CLIC3, VASN, PPM1H, TP73, PRRX2, IGFBP7
Column: EMBR-22-e50193-s003.xlsx-Dataset_EV2-Unnamed_38
Caption: 2 and adj. P‐value < 0.05, including those associated with EMT (Gröger set, Dataset **EV2**)  Dataset EV2  Click here for additional data file

Genes (365): LSR, PTX3, CXCL8, VSNL1, NR2F1, VGLL1, S100A2, ZNF165, NDRG1, MYO10, DLC1, MFAP2, FAM169A, KRT18, DHRS2, MICAL2, HS3ST1, RHOBTB3, GALNT10, MALL, EML1, HSD17B2, FRMD4A, ADM, SFRP1, TAGLN, EXPH5, KRT15, TXNIP, ROR1, CCL20, CREB3L1, COL6A1, SLC22A4, LCN2, IQGAP2, BIK, COL6A3, NAP1L3, MYL9, ELF3, CALD1, HMOX1, ITGA2, EPHX1, STARD13, MGLL, GJB3, SRCAP, SPINT1, CCND2, AOPEP, GLRX, TGFBR3, CDKN2C, RAPGEF5, CDK14, CNTN1, IGFBP7, JAG2, KLK7, MN1, CXADR, KCNJ15, TMT1A, PLA2G4A, CA2, TGM2, IL1RN, IL32, IFITM1, FGFR1, PRKCA, FGF2, HAS2, FBN1, ADAM12, IGFBP2, SERPINA3, LUM, SLC39A8, CCN2, FST, PRSS23, NFE2L3, LOX, AREG, DAPK1, MAP7, PPL, PMP22, ZHX2, DDR1, MTUS1, CCNE2, DUSP10, SLC6A15, XYLT1, TRIM29, PTHLH, GULP1, FGFR3, GCLC, SEL1L3, F2R, CDH1, CBR3, WNT5A, LSS, SOCS2, ALDH1A3, AGR2, KRT16, CTSV, GEM, ABCA12, PLCB4, EPHB2, LAD1, ABCA1, IGFBP5, IFIT1, VEGFA, LAMA4, VCAN, IFI6, CITED2, C1R, COL4A1, ANK3, CRABP2, RECK, DUSP1, GNAL, NID2, ENAH, AK4, RHOD, FZD7, MST1R, TNC, ANXA6, THBS1, IGFBP4, ENPP1, CDH2, CXCL2, DNAJB4, FERMT1, MPZL2, SLC7A5, PLAUR, FXYD3, TCF4, COL3A1, FLOT1, SPRY1, BDKRB2, ENPP2, CDS1, SYTL2, DSC2, PEG10, IL1B, PLAT, SMAD3, IL1RAP, SERPINB2, CDC50B, SORL1, FADS1, BGN, RGL1, NRG1, IFI44L, SMPDL3B, SLC27A2, BIN1, COL5A1, MMP9, EPHA4, PTGER2, SERPINE2, SEMA5A, FGFR2, TNFAIP6, TUBA1A, APOBEC3B, PDGFRL, CXCL16, SRPX2, OAS1, FILIP1L, INSIG1, FBLN5, OSR2, ST6GALNAC2, JUP, GLIPR1, RASSF6, POLR3G, CASP1, TM4SF1, ADRB2, IL1R2, TBX3, DUSP6, DPYSL3, SERPINB7, ELL2, GPX3, PTGER4, FBLN1, S100A8, NREP, FLRT2, LAMC2, TPM1, SERPINB1, MAN1A1, RCBTB2, PKP2, SRGN, POSTN, NAV3, AKAP12, SERPINE1, IL7R, SEMA3A, SLC4A7, COL1A1, EMP3, SPARC, CD24, CD44, IL1A, AKR1C1, ST14, NCF2, FGFBP1, ITGB4, ABLIM1, AKR1C3, GADD45B, FN1, KCNK1, PTGFR, PRSS8, OLFML2A, SLPI, LTBP2, ETV1, FSTL1, MBP, HDAC9, CTH, STC1, ARID5B, CDH11, HS3ST3A1, TSPAN1, TPD52L1, DCN, HBEGF, CHST2, LAMB3, PI3, PRRG4, SYK, DSG3, DAB2, EPHA1, SULF1, S100P, ABCC3, PLXNB1, OCLN, TFPI2, KRT17, HTRA1, HPGD, CXCL1, PTGES, CDH3, TIMP2, HMGA2, PLS1, LAMA3, ITGB5, DEPP1, IFI44, CYP4F11, SERPINA1, PPARG, PKP3, IFI30, BAMBI, CPM, CYP1B1, ACTA2, SYT11, LRP8, ID2, SPRR1A, RGS4, TPM2, NMU, KRT6A, PDE4DIP, SYNE1, IL1R1, S100A9, MARCKS, IL18, MYLK, ANGPTL4, ARHGAP26, TNFAIP3, SIRPA, VIM, AKR1C2, MMP2, NEBL, GLS, NRP1, TP63, MMP1, OVOL2, PAPSS2, NRCAM, MTSS1, SCNN1A, INPP4B, MAF, DPYD, EPCAM, MME, PLPP3, LIMK2, CST6, NT5E, COBLL1, TLR3, KLK10, PRUNE2, BIRC3, SFN, F3, NEDD9, PCDH7, PLAAT3, TGFA, MMP19, PLAU, SPOCK1, IGFBP3, EREG, IL4R, ZEB1, INHBA, TMEM158, MAP1B, LTBP1, KRT81, TFPI
Column: EMBR-22-e50193-s003.xlsx-Dataset_EV2-Unnamed_40
Caption: 2 and adj. P‐value < 0.05, including those associated with EMT (Gröger set, Dataset **EV2**)  Dataset EV2  Click here for additional data file

Genes (2248): SYT12, STRA6, MUS81, SERPINB6, TMEM69, PTPN11, SKP1, PCNX4, CNOT12, ADAMTS6, MGST2, POLE3, ANKRD17, CLDN4, RARA, POLR2H, MARCHF4, RIN1, MYOF, HSPBAP1, DR1, SLC8A1, RPS11, BTBD3, ITPKC, SMIM15, CAPN15, CLIC3, TMEM40, CDKN2C, MCL1, ZC3HAV1, UGCG, WDR26, SCAF1, DENND3, H2BC5, GPBP1L1, NUP153, TFB2M, ERBIN, CHCHD5, FGF2, PRUNE2, INO80D, SETD5, RPL23, POLR1G, TBX18, CHMP1B, BET1L, DLC1, DORIP1, SLC19A2, PPME1, ING1, TLE4, H2AC20, MITF, COL4A2, CNN3, RRM2, EFNA1, PICALM, HOXB7, BMPR2, GPX4, TMIGD3, PANK2, EFHD2, TAGLN2, PRKCI, MED24, SRSF5, CTDSPL2, CSRP1, ARID4B, NAT10, MCUB, EXTL1, COA1, DNAJB14, COTL1, MBD6, SPOP, ZC3H7A, UTRN, OSTF1, HNRNPA2B1, C1QTNF6, SPATS2L, VAMP5, SNX33, VPS25, IL6ST, ZCCHC8, UBALD2, APOLD1, ENO1, TM4SF19, STIL, MB21D2, DDX19A, METTL15, SMU1, RASSF8, GCAT, RTEL1, NUAK2, MTCL1, PRDX1, NBN, YBX3, DCAKD, BST1, WASL, AAGAB, GTPBP2, AKIRIN2, PTPRD, USP4, SPAG9, VCP, EPS15L1, SNORC, ATAD2B, TEN1, LMNA, ELOVL1, GLI2, CHRNB1, DAPK3, PRDM10, PTGER1, UBTD2, WWC1, MIER1, CCNY, MAT2B, ITGB5, IMP3, ZNF106, NUDCD2, CAAP1, AKNAD1, UTP4, H4C11, MMP14, ITGB2, TRIP11, GOLPH3, UBASH3B, S100A2, NPIPB8, RPS16, EIF3I, VGLL3, TMEM156, HOXA1, HAT1, H3C10, ASXL2, IKBKG, DIO2, STX3, SKIL, PSAP, COL18A1, BTBD19, RCAN3, BAIAP2, FGD2, PHKG2, DDX39B, RDX, SLC3A2, SLC25A40, CTTNBP2NL, EIF4G3, EXOC3L4, ITGA5, SACK1G, EYA3, RIC8B, KLF7, HIPK3, STAG2, NUP93, PRKAR1A, GADD45A, ILF2, DOCK2, MKNK2, ZHX3, H4C1, CUEDC1, H2BC15, CSRNP1, USP54, WDR74, APOO, MIDN, ARSI, ISG15, WDR37, ARLN, GRAMD2B, AGAP3, RAD50, PMF1-BGLAP, NPC1, QRICH1, EDN2, FLNC, CFL1, ZZEF1, LIF, HSD17B12, ARCN1, TPM1, SP3, HNRNPU, RCC1, STXBP1, FBXW7, BRMS1, FGGY, NOL8, TCF4, NBR1, ESRP2, MXRA8, RAET1E, PFKFB2, ARMC5, CFLAR, TM4SF1, ZBTB20, MTHFD2L, VARS1, ERCC1, SEPTIN10, AP2S1, TMEM80, RAPGEFL1, ASH2L, ARSJ, SARAF, PLEKHG4, XPO1, UBQLN1, ZNF512, EPB41L3, STMP1, HTR1D, KCMF1, ATP6V1B2, DERA, ATP6V1D, IFFO1, CCDC159, EED, HCFC1R1, CYREN, NFKB2, GCNT2, ZBTB2, FOXO6, NCBP1, CAPNS1, CHPF, KRT7, QKI, NMT1, DNAJC7, CACYBP, PDCD1LG2, BRD10, RAB32, PPP2R2A, ELK4, PTBP3, CRK, KTI12, PMEL, TTI2, LRTM1, PHACTR1, SMIM10L1, BZW1, EEA1, PER1, JMJD1C, ZNF526, PPP4R2, FLCN, MPV17, ATG3, H3C7, NFKBIZ, TMEM62, POGZ, AMBRA1, CAPN2, RPLP2, RAB5C, DERL2, MCFD2, MTA3, ALKBH5, STARD4, HSPA1B, POPDC3, CSNK1E, DZIP3, PLEKHA2, RCOR3, RAPGEF6, AMOTL2, C5orf15, H2AC12, PRLR, RSPH6A, KMT2A, GPR45, UTP11, GSDME, DDX24, KTN1, SLC25A38, PPM1K, AKT1S1, DNAJB5, CCDC85C, PLAAT3, BAG2, PAX8, HEXIM1, BBS4, ZNF687, NIBAN2, ZNFX1, STRADA, AHCYL1, MAP4, CLPX, PLAT, BACH1, PLCB4, TXNRD1, OTUB1, PAWR, EIF2S1, COG5, IDI1, NSUN4, PKP3, PURA, NUSAP1, PHLDA2, NOLC1, RTN4, E2F7, SRGN, THADA, H2BC21, BAG5, GBP3, CCDC9B, PXN, KLF3, SNRPB, NFATC3, RCAN1, INTS12, HOXA7, NAP1L1, PPP4C, YEATS4, HECTD1, ACYP2, KRT8, PEAK1, RAB5B, TNS2, CNPY3, GPN1, VASN, AAK1, TENT5B, ZNF865, ZBTB21, ZNF280D, CLSTN1, PNPLA2, ARPC3, HMG20A, TBK1, TNK2, FLII, MAN2C1, TBC1D1, NOG, PALLD, ZDHHC18, AMT, ADIPOR2, IGF2BP3, MYO10, P4HTM, FBXO34, DNMBP, FAAP100, SHC1, DMPK, PMVK, RGL2, FAM13B, H2BC9, EMP3, LARP4, GFOD1, CLDN12, SMG6, ZDHHC5, CLTCL1, LIAS, ANKRD10, SREBF2, WDR81, ZNF319, PCIF1, GPR183, PSMD11, PSPH, TOB1, NAA60, USP33, TRDMT1, SH3RF2, KDM5A, ANP32E, PSD3, RO60, BBX, PPFIBP1, KDM6B, SERPINE1, MBOAT2, PARP2, YWHAZ, NHSL3, THRAP3, HSPB8, CASK, SLC25A22, ARPC5, GPRC5C, C1orf198, ABT1, ZNF705A, DDX5, RHBDF1, TCF12, ARHGEF12, MIEF2, LAT2, CDC42EP4, PROSER3, CAP2, BMAL2, DRC4, KLHDC2, PRPF4, KSR1, RC3H1, NFE2L2, ITFG1, GTF2IRD1, MVP, RPS6KA4, GCC2, UBE2J2, FAR2, CEMIP, TBC1D5, SKA2, MED20, PEX2, CNBD2, EPHA2, NR4A1, TMEM127, CPA5, DUSP14, TMEM14C, FMC1-LUC7L2, ADCY7, ITGBL1, NKTR, ANGPTL4, HACD2, TMCC3, SCAF11, IRF2BPL, GOLM2, MARCKS, TRAM1, YTHDC1, ABHD12, TLR6, MED15, UTP18, ALS2, PTH1R, MILR1, HSPA9, YARS1, TXNDC15, TFPI, AURKB, PDZK1IP1, PTK2, PARD3, USP1, GLA, TPST2, MRPS24, AP1G1, TRIM37, ARID1A, CDKN1B, LEPR, PACSIN2, CDC7, RPL26L1, MXRA7, FCRLB, TRAF4, ZMYM5, SASH1, ZNHIT1, HOXA5, GLUD1, PRMT5, ID1, ST7L, NEDD4L, CLDN16, KLC1, GSK3B, FBXO31, ELL2, PRPSAP1, DDX42, TRAF7, UBTF, KBTBD2, ARL3, RHEX, LZTS2, SGK2, SNX14, PLAGL1, PPP1R12C, ADAMTS1, NFIB, SYTL3, ARAP1, CD82, LIMK1, CLIC1, BNC1, TMEM200B, SIRAL2, TXNRD2, WDR43, PSEN1, HNRNPF, WDR33, BMERB1, FMN2, EFHC1, BNIP2, RBL1, JPH2, RAB11FIP5, ATL3, EPS8L2, RRM2B, TRAPPC12, MLXIP, EYS, PRRC2B, BCL2L13, CCNT1, PDLIM2, TBC1D22A, ENY2, STING1, UBL3, H4C12, DIDO1, ARHGAP24, BANP, AP4M1, UBR4, WDR89, SUGT1, GLRX2, YME1L1, HOXA11, MINDY1, FCGRT, CLCN6, MYG1, RRAD, NRK, LNX2, IFT20, IFI44L, RAI14, RAF1, NBL1, ADAMTS12, PLK2, ITM2B, PHACTR2, VXN, NHERF2, TNFRSF12A, EEF1A1, KCTD4, TPM3, PIGV, RAI1, ADAM15, MCC, JKAMP, H3C4, ANAPC7, SRP54, PTPRM, UQCC6, CCDC88A, MECOM, CDKN2B, ARF4, CLNK, EGLN1, ZBTB1, DHX30, KIF2C, SLC22A5, IGF1R, DHX15, TPT1, EML2, C2CD3, RELA, EIF4B, VIM, FEN1, H2AC11, RYK, CLTC, ZNF639, GPR176, LPP, NRG1, ARPP19, BUB1, PDLIM5, MMS19, PDGFC, SEC24D, CCN2, DNAJB2, SERPINB7, TBL1X, BLOC1S6, CMKLR2, ZFHX4, FAM53A, MRPS18B, WARS1, TMBIM1, EHBP1, SLC39A14, BCAR1, ZSCAN9, CAPZA1, BIRC2, IP6K2, AP4E1, YTHDF2, SAP30BP, IL6, NUTF2, PDHB, PAFAH1B1, PHLDB2, RIOK3, EIF4G2, MOK, SRPX2, SAT1, YTHDF3, P4HA1, CCDC18, GOLM1, TRIM39, WEE1, TOR1AIP2, RHOF, NUDT2, LAMC1, PTPN9, LIX1L, SPRED1, HPS5, CKS2, COL16A1, CHD2, FAM228B, TTLL4, POLG2, CLIP4, ADAM17, TPM2, NAT9, RACK1, KDM4C, XKR8, HHAT, LOXL3, HDAC7, SREBF1, LRP4, UBAC2, TOM1, GYPC, MZF1, MORF4L2, CREB1, TNFAIP1, GABARAP, REL, RPL12, SPOCD1, GTF2H1, GCFC2, PLEC, NRIP1, ITPR1, CBX5, WASF2, DCUN1D3, DUSP10, HPD, PAN3, ACTN1, RNF13, CNKSR3, ARHGEF17, BICD1, POLD4, MARK2, ZNF76, ATG5, ITPR2, SYNJ2, S100A10, KATNB1, AXL, CC2D1B, CXXC5, TMEM265, GLIPR1, FILIP1L, RND3, RUNX1, ALDOA, KRT34, TRAPPC3, ALKBH8, PRKAG2, ABHD14B, CHMP4B, ENAH, FGF1, SLC60A2, NEXN, RBM12, SEC31A, VCL, LYRM2, SNUPN, MCU, SAP18, ELF1, ARID1B, CCDC9, PHF10, CAMSAP2, DIS3L, C3AR1, CPEB4, KIF9, MRTFA, REXO5, AMZ1, NUDT13, SCRN1, PTPN14, PLEKHB2, RNF139, ARMH4, TBC1D2B, MFSD1, ENC1, CDKN2A, IDE, PCNA, NQO1, PHKB, PTMS, L3HYPDH, PRPF38A, TMPO, SPATA13, NADK, LRIG3, MALT1, DCAF11, PLAUR, EDN1, CREB3L2, SH3TC2, MRPL24, AKTIP, NOCT, MAP3K20, NSD3, CENPH, RLF, ZNF410, RAD51, SCOC, NSRP1, BOLA1, LFNG, INAVA, ISY1, EIF5B, ID3, ZMYND11, HOXD9, VASP, PRRT2, NDRG1, CDC42SE1, PSMD3, ANKRD34A, PRR7, UGP2, CNOT8, MGAT5B, MTAP, LARP6, EPG5, GULP1, KRTAP4-9, CBX1, RAD23B, KIFC3, NFS1, TRMO, CHD1, HCST, RNF7, ORAI2, NDE1, DXO, CD164, CAMK2D, KIAA0586, RUNX3, SETDB2, DCAF8, JAG1, SMC5, NAIF1, MBNL2, PTGR2, GRB7, METTL23, SPSB1, ANXA1, PARD6B, SON, GTPBP4, OGA, MPRIP, RASA3, EVI2A, UTP25, UTY, RTL9, WDR82, ALCAM, UPP1, PBLD, GRAMD1B, FRMD4B, HMGA1, RPS6KA1, HOXB5, SRP14, ARL16, PITPNB, ANKRD28, TRIM69, PTPA, FURIN, TDG, HNRNPL, MASTL, CDK17, SLC16A1, AKT3, RAB11FIP3, DIS3L2, TEAD4, PDLIM4, DLG4, SLC16A7, PPIG, ORMDL3, JADE1, KIF11, PSMG3, SELENOI, TACC1, UBE2D3, AEN, PTGER4, CAPG, AKAP6, FBXL5, EDIL3, ANXA11, FKBP10, SUMO2, DUSP6, GPATCH8, ZC3H7B, FCHSD2, CAV1, ZMYM1, IFIT3, TTC7A, MAB21L3, AP2M1, TUFT1, MMADHC, AKAP13, WTAP, UNK, SELENOH, DCLRE1C, TRAF3IP2, TNFRSF9, DEAF1, S100A5, CUL4A, PDK1, CENATAC, IFIT2, TUT1, CYB5D2, HOXD11, XIAP, ROCK2, XRCC1, OGFRL1, KDSR, MIMS1, SAXO1, ANXA3, LRSAM1, FSTL1, ICE2, C5orf24, TRMT112, MYO1C, SLC6A13, CNOT6L, PFKFB4, PPCDC, HOXA6, NDST1, NCOR2, LTBP1, TOMM40, TOR4A, CCT4, TRMT44, LEKR1, RPP38, GNPDA1, TMEM258, STAU2, PPP1R14B, CTCF, ACBD5, ERI2, POLDIP3, DNAJC9, CTNNA1, ZNF513, SMAD3, CDKN2AIP, RPL13, SLC20A1, ID2, NSD2, MAFK, OXCT1, DST, AKAP8, P3H2, RBM39, TBC1D17, GLRX, SMYD3, PTGES3, SCHIP1, FEM1B, MRPL48, TRIM47, ADGRG1, NFAT5, RASAL2, CYP24A1, RASSF1, SLC25A45, PTRH2, ATP13A2, SNX24, CTC1, SLC49A4, PPIL3, MYO1B, RNF38, TMCC2, MCTP2, SPAG7, H2BC13, CHCHD4, SLC71A1, ADM, CDK5RAP3, VAT1, MEIS2, TK2, HOXB3, VPS37C, FADS1, YAP1, DDAH1, CHIC2, MID1, RSRP1, P4HA2, PINLYP, PLGRKT, SHOC2, PSMD4, ZMPSTE24, NUP188, SMAD4, SRP68, CCDC7, ADGRG6, TRIM27, ANLN, STAT1, DEDD2, MARK3, C11orf71, IWS1, CTNNBIP1, DNAJB6, CNDP2, CPNE1, PMF1, TEX2, HMGCS1, STK11IP, NFATC2, ZNF706, PSMB10, DSC3, SLC35F5, AJUBA, IL7R, UQCRH, ATP6V1E1, ACADVL, MGAT4B, CD63, CWC25, RACGAP1, PLOD3, TMCO4, ATP10A, TRIOBP, SCNN1A, P3H4, RPL17, PLEKHM1, FTL, CAST, SAR1A, SYNPO, DDX17, MPC2, MAPKAP1, USP40, YJU2B, RAB7A, DENND5A, RIPOR1, SLC3A1, XRN1, IMPDH2, AHNAK, GART, GSE1, CHST3, KMT2E, VEZT, TASOR, TRNP1, PXDC1, IL15, ECT2, MTIF3, PPP1R15A, GAPDH, PDLIM7, AMPD2, MAP3K7CL, FNBP4, FBXW4, GPRC5A, NIPBL, RELL1, RPL11, LAMB1, PISD, ATN1, EIF5A, DYNLT4, ZC3H4, LSM14A, PIKFYVE, FARP1, SLX4IP, PMEPA1, TFCP2, GNAQ, KISS1, USP48, SMG1, PDZD7, VPS35L, GNAI3, G3BP2, UAP1, FDPS, GTPBP1, RBBP4, SECISBP2L, GJC1, KRTAP21-3, PSORS1C1, PPP2CA, ZRANB3, RPL23A, SHLD2, CD151, SLC49A3, DGKA, ACAD11, ABL1, PLXNB2, LTBP3, GOLGA1, PARPBP, ESYT1, PLS3, FANK1, DBF4, MARF1, BYSL, GFI1B, SETD2, DPM1, RBFOX2, DOK1, VPS13A, DDX60L, ECHDC1, MTTP, DENND5B, PHLDB1, H3C2, PPP1R18, TBC1D4, DDI2, CPA4, RDH11, KLHL2, SLC9D1, ITGB1, OSBPL11, SH3RF1, C11orf68, MYL12A, TSC1, CDK5, ZNF367, SLC6A6, HGS, CNOT2, CXADR, MED13, ARID5B, CLDN6, MICAL2, ASH1L, DNAJB4, ECI1, SEC22B, H2AC7, TIMM9, FERMT2, PIM1, SLC20A2, PRICKLE2, EPM2A, CTIF, FLI1, ZNF143, WDR45B, CLTA, MEPCE, EHD1, IQCJ-SCHIP1, NNMT, NEK6, ZNF562, CCNL1, NREP, HOXD8, RFTN1, STAMBP, ERC1, UBP1, ATXN1, BTBD7, CTPS1, PDXK, TRPC4AP, IFT46, CLCC1, MMAA, RHOBTB2, PIK3C2A, SLC7A6, ACY1, PAFAH1B2, SURF4, BMPR1A, INO80, NRDC, NKIRAS1, MSL2, TACSTD2, SAV1, TBXAS1, ARHGAP10, ECH1, ERAP1, TDP1, RIT1, KIAA1217, FHL2, SLC46A3, CASP7, UCK2, MAP7D1, TRIM25, DMAC2L, SLC16A5, GP6, DENND4A, ELK3, NPLOC4, IRF2BP1, YWHAH, DYSF, RBM7, RPRD2, GNAT2, HDGFL2, DARS2, FMC1, STARD10, IQCN, NLRX1, SNAPC5, MYH9, SND1, NABP1, UXS1, ITSN1, RNF145, NUP62, ANXA2, BLOC1S1, STRN3, UBE2J1, BCAT1, SYNC, TRMT10A, SFT2D1, MPHOSPH9, CTSB, BUD31, GTF2A1, THAP9, LRRC20, ZC3H12A, MIS12, MAST2, NECTIN2, TRIM44, SUPT5H, TPM4, ZDHHC7, RGL1, PTGES2, KRABD2, ENTPD5, SLC16A3, UBE4B, USB1, RBM47, SPACA6, TJP1, ZNF438, NME7, ATF7IP, APP, ZNF575, JUND, VEZF1, HOXA3, BCL2L1, SFXN2, ACTR2, SEPTIN8, MTMR2, TNPO1, ELOC, GRB2, PKM, GLIS1, HYPK, MRPS16, SOD2, NTMT1, ZFY, SH2D5, INF2, LRRFIP1, SLC4A4, TRAPPC6A, PLAC8, FAM9B, FUZ, RPL39, RPL9, IL5, CDK6, C1GALT1, SRRM1, CREBL2, RHBDF2, SSBP3, DCBLD2, PFKM, ABHD2, CPA3, TEF, CAV2, SNU13, STK40, NAA25, PRR11, STIP1, NAALADL2, IQCH, CD2BP2, ZNF395, SF3B6, CDC27, RARG, TRIM59, CSNK1A1, GDPD5, TUBB3, DDX3Y, EIF4E, DNTTIP2, RXRA, BABAM2, ABCB6, PPP4R1, BAIAP2L2, PRKACB, DYRK1A, MPDU1, PARL, MAD2L1BP, SETD3, TP53BP2, CCSER2, CCDC50, PM20D2, NVL, SYNCRIP, DSTN, SLC25A25, CEP135, MIS18BP1, GSG1, HOXB9, BNIP3L, TACC2, SIM2, SMC3, ASAP1, ZFHX3, OTUD4, ADISSP, TMEM123, PAM, SLC25A28, LRIF1, CREB3L1, FER, REXO2, PLS1, C11orf65, DDX18, HCFC1, BIRC6, SPATS2, IDH1, LY6K, NOC3L, COQ10B, SAR1B, DGKI, GPX1, BECN1, NFYC, PGS1, TMBIM6, FOXD1, PGAM1, PIGK, RB1, RNF168, SPHK1, MAEA, VPS37B, BABAM1, TSC22D2, BACC1, TM4SF4, SSH1, KLHL18, SH3KBP1, ENTPD7, ROBO4, ANKRD11, SBNO2, OTUD7B, RBM4, LITAF, IL4I1, METTL16, ISY1-RAB43, RILP, PAPSS2, RPL17-C18orf32, AP4S1, B4GALT1, GCNT3, MAPK1IP1L, IL1R1, MPP4, NUMB, RBM27, SCN8A, LNPEP, LASP1, TMEM154, PPP3CB, GSPT1, SATB2, SERP2, CDV3, LCMT1, CRY1, SH2D4A, TMEM109, SPART, MAP3K8, THOC5, VPS9D1, ASXL1, NPPB, DPP9, PDAP1, WDR55, DYNLRB1, SFXN3, IL31RA, MEIOB, NQO2, DAW1, JADE2, LMO7, SUCLA2, ZBTB4, RAB13, TCIRG1, SOS1, CLIP1, ZBED5, TUBB, SCYL1, USP47, NFKBID, ARID2, TLCD1, SVIL, DVL1, IGF2BP2, CD109, GABPB2, SLC43A3, CCL2, HOXC4, GCNT1, LRRC59, ZNF326, BRCA1, TMEM259, ECSCR, CGB5, RAB3GAP1, HNRNPUL1, NR2C2, PTPRJ, SYTL2, FOXP1, FADS2, PDHX, RAD51C, GFAP, METTL8, SPECC1, ITPRIP, S100PBP, TRIM41, SQOR, PPFIBP2, FLNB, DUS4L, RNH1, CDC73, PITPNM1, CISD1, PEAR1, TPP2, KRTAP4-7, TTLL3, H3C11, KIF1B, PDGFRB, RPRD1B, CRIM1, HES4, PTPRK, SLC4A8, ACTB, COMT, U2SURP, ACTR3, GLS, BAG6, CHML, PTPRB, EPHA4, DDX11, SCAND1, DSE, MIOS, ZBTB47, LSP1, DLG1, IPMK, B9D2, PACS1, CREB3L4, SLC1A5, PNMA1, SMAD7, TCAF1, ACSL5, TCP11L1, SEC22C, TNNI3, TJP2, PRCP, KAZN, GPBP1, EIF3D, APBB1IP, CMIP, ZNF655, PRR5L, PPP3CA, C10orf95, PFDN1, ACTR1B, WASHC4, TBCK, ENTPD4, PPM1A, FHOD1, ENKUR, SNX5, ARHGAP17, CRYGC, RPL15, RBM14-RBM4, RERE, MAPK8, XBP1, BCL7C, HIF1A, SRSF11, NR1D2, FBXO5, ZC3H12C, PCED1B, CCNK, BAZ2B, CARD10, UBE2D2, HSD17B8, RIPK4, ABR, ZNF34, UCN2, PI4KB, SMOX, SLC39A10, PCID2, SAMD10, RGS20, AFF4, MICA, LAMA3, TASOR2, PAMR1, ADAM9, WHR1, H4C8, RRAS, CDK5RAP2, SINHCAF, INHBA, SLC75A1, TMEM91, CELF1, PFKP, ADGRE5, STIM1, HOXD10, BICC1, CRYZ, ABL2, ZSCAN26, VEPH1, TRIM55, PSMD14, MOV10, DDR1, LRRN4, TAPBP, TAB2, KDM2B, CCDC121, KRT86, AUNIP, OSER1, ZEB2, ZNF436, MELTF, NCOR1, PITHD1, ETV4, SECISBP2, MSI2, H2AC18, DOCK5, POGLUT3, MPG, MYDGF, PAIP2, JUN, MYADM, GNAL, LEPROT, GLIS3, SSC5D, VPS33A, ACOX1, PPM1D, ZNF460, FBXL18, ALOXE3, BAZ1A, ACTN2, ARHGAP23, B3GALNT2, SEPTIN2, ARHGAP5, PRP4K, SEC24A, JMJD6, ANKRD42, SMIM19, AGO2, ZFP36L1, SGMS2, DDX21, ZFC3H1, PLEKHG5, SH3GLB1, SETD4, USP19, RING1, S100A16, DTL, RBMS3, ATXN2, BRD2, ZNF207, HNRNPC, VMP1, STK11, SLC39A13, RNF113B, KPNA4, SACS, WWC2, SRBD1, TMEM18, ARHGAP9, UBXN2A, TDP2, HOXB4, AIMP1, SLC44A1, DDIT3, SDC2, ATP6V1A, HNRNPR, C6orf132, LDLR, TGIF1, ZFAND6, ZNF518A, COL7A1, SEC23B, GRIP1, SLC11A2, ABCB9, CORO1C, PFN1, GASK1B, FRYL, SP100, PUM1, SPINT2, CDC42EP1, DLGAP4, AHI1, POLR3E, TM9SF3, ADAMTS3, RPL37, NFATC4, OPN3, SLC38A6, EFNA5, MGLL, ARIH2, FUNDC2, TNFRSF10B, PPP3CC, FNDC3B, H2AC14, MYL12B, LAD1, TGFBRAP1, TRAK2, BDKRB1, MAP1B, SMIM14, ATP13A3, KDM2A, KLHL21, SLC25A24, TMEM234, C4BPB, ZNF710, THAP10, MIDEAS, C12orf57, DMTN, CHMP2A, VPS18, KIF18A, FUBP1, RAB7B, H3C6, LRRFIP2, LMNB1, AIFM2, IFI16, GLYCTK, ATM, NMRAL1, RP2, SENP7, ZP3, FAM111A, MGAT1, ANO6, ABLIM1, DOP1A, H2AC19, TAF7, UQCC1, SAMHD1, CD59, SNX8, TM9SF1, DCAF6, NEU1, DBN1, H3-3B, ZBTB25, NPTN, MAPK10, UCHL5, IGFN1, TSPYL1, DNAI4, TFG, AIG1, AGO3, PSMA3, NPAT, ARSB, MSH5, CEP170, BTBD10, CDH2, HARBI1, RIN2, FDFT1, TOR1AIP1, HNRNPA1, ERLN, REV3L, LRRC41, APIP, KRT80, ARL4A, RNF215, PEA15, PTOV1, TYW3, ADAMTSL1, HMMR, KRT18, FGFR1, MBP, SEC14L1, H2BC11, GOSR2, TPK1, HNRNPH3, H2AC4, TINAGL1, TREX1, CALD1, GNG11, MANBAL, CIRBP, KCTD11, THAP6, PLOD2, CST6, HIGD2B, HOXB6, STARD13, THOC6, CLASP1, ARRB2, RBPMS, RPS14, MYC, ORC1, ARMH3, EXTL2, ZDHHC17, CUTA, CAB39, HSPA5, SGMS1, UBXN7, DIAPH3, BBC3, EVA1A, LETM2, EDEM2, GSTO1, PPP3R1, RPL32, THBS3, IQSEC2, YY1, WWTR1, AOPEP, RC3H2, ATP1B1, DNAJC16, BCL9, RAB33B, KIAA0930, MTX1, PTPN13, DDX3X, CDC37, HEXIM2, HIVEP1, MRPL18, WBP4, GALNT7, UACA, PFN2, SMARCC1, CYB5R3, RPH3AL, H2BC17, DPYD, PDCD4, GNA12, GRWD1, DCAF13, CENPP, HSPB6, RAB26, PPP1R13L, ZMAT3, TRIM13, RNF182, C9orf43, CHST11, BCL9L, ARIH1, RCN1, RBMS1, ZNF48, ZBED8L, NLRP3, N4BP2, F3, HYI, C18orf32, ANK1, CETN3, ZSCAN31, FOXK1, MAPK6, PLEKHO2, RHOBTB3, ARID4A, MYLK, TUBA4A, NIF3L1, RBM15, TSEN15, PPP1R10, GABARAPL1, GPR137, CLOCK, TMED5, CHEK2, EIF2AK4, LRRC8E, SERINC5, LSM2, CSDC2, SERTAD2, SH3BP4, H2AC6, PYM1, RRP12, NEK7, SLCO1A2, SNAP23, TM2D2, PLA2G6, APOL2, DONSON, TENM3, NOL4L, MCTS2, PURB, ACOT13, ADD3, TGFB2, SLAIN2, BCDIN3D, LIMA1, PIP5KL1, CEP44, RRP8, PNRC1, MSANTD3, RABGEF1, VAMP4, TEAD1, EXT1, MAFG, NAA50, UBA5, KIF13A, SAE1, DCDC2, MAP3K14, ZNF574, ILK, CPED1, RIC1, GPER1, STAT6, TNRC18, SENP1, MTF2, FNDC3A, RUSC2, CLCF1, RPS25, ATF4, ALDH1L2, BEST3, PCGF1, PALS1, HNRNPA3, RBM14, FOLR3, PLXND1, DEPDC5, CCDC77, HDAC9, CCDC47, MATR3, ALG5, RNF6, COL5A1, SERPINH1, MYO18A, SQSTM1, H4C3, CSNK1D, IKBKE, NEK8, SCP2, FOSL1, MGME1, ATXN7L3B, TIPARP, ARHGDIB, ERAP2, SUCLG2, SMG9, PIK3C3, MTHFR, NIN, BSG, SPTLC2, C17orf75, PMS1, FAM222B, FRMD6, S100A1, NAT14, POLR1D, ETS1, NUP37, BCAR3, LRRC49, PABPC1, RHOT1, E2F3, KPNB1, CDC42, DOLK, IDUA, PGM2, SOWAHC, COX20, MEF2C, NCOA4, TUBA1C, PHF11, TMEM165, MACF1, KMT2C, NALCN, ANKRD13B, CTBP2, CGB3, RIC8A, GANC, CDK12, GNAI2, AFF1, TANK, TMEM43, GPATCH11, SYNE1, SRPK2, NRL, CHTOP, MICALL1, CD276, UBC, SPARC, CBX3, DGKQ, ROMO1, ACTRT3, TJAP1, RAP1A, VOPP1, RBKS, BBIP1, ASB5, SSR3, NUDCD1, ACTG1, TSTD2, STK36, TMBIM4, CYB561A3, SRSF10, C15orf62, DOT1L, PLAU, SPIRE1, SCFD1, TBCE, PHF3, SLC35A5, SLC4A7, CCDC138, HP1BP3, DRC8, LIMS1, SOX15, NF1, HOXB8, EVC2, FBXO8, GDF15, ZNF292, DNAJB1, SEPTIN9, GPR68, LAPTM4B, STAU1, ERGIC1, WDR25, NFE2L1, TRA2B, PAPPA, SLC4A2, WRAP53, FBXO17, ADAR, HNRNPD, TLR1, SLTM, ZFX, HRH1, PANX1, RNF25, RGMB, HDGF, GPD2, EPB41L2, EID3, RNF217, MAP2K3, ACOX3, RPS27L, ASB18, AMPD3, HMGN4, CDC42EP2, CKS1B, MATN2
Column: EMBR-22-e50193-s003.xlsx-Dataset_EV2-Unnamed_45
Caption: 2 and adj. P‐value < 0.05, including those associated with EMT (Gröger set, Dataset **EV2**)  Dataset EV2  Click here for additional data file

Genes (134): METTL5, ARID3B, MTMR11, TRIM66, CENPK, GEM, COPZ1, UGT2B7, CTNND1, IKBIP, C11orf91, TRMT1L, CTHRC1, CXCL2, AMD1, CFL2, MFSD11, CA13, POLI, LOXL4, MRPL51, NUP214, LRRC28, CREM, ZBTB40, ANAPC10, COMMD3, ZNF235, TRIP12, HMGXB3, USP42, ERCC2, GPR87, ATP6V0A1, ABHD4, KRT33B, EIF4A1, INTS3, EFCAB5, GTF2F1, NR3C1, TUBG2, ATP8B2, ARHGAP26, RFC4, ZC3H15, FLOT1, RNF5, HJV, PPM1B, SMTN, CDC42EP3, ENSA, GEN1, EIF4G1, MTDH, SCT, COL4A1, BTD, PRPF40B, TPGS2, RAD18, KIRREL1, MAPK7, TMF1, TRAK1, RHOC, SETD1B, THOC2, UGT2B4, EFCAB11, PACRG, HDAC1, CCDC88C, SPTLC3, TGIF2, BAD, TTLL6, TTC23, SIN3A, MTHFD1L, FAM53B, H3C1, KLHL5, RPL27A, ATXN10, KIRREL3, PDE11A, NAGLU, SKA3, PPP1R21, MT1E, SNX27, TMEM87A, TTC39C, NTNG1, TIPRL, LYPLA2, CCDC6, CYP1B1, RAB22A, EAPP, RPL19, ZNRF1, ETS2, BUB3, B9D1, RANGAP1, TSPAN4, DEK, LPAR5, ZNF510, GALNT6, ASCC1, SLC37A4, SPTBN5, RBM6, LGALS3, EFL1, LTN1, ABCE1, CEP350, MRPL33, OR51B5, PSG1, LRCH4, SLC44A3, ST3GAL5, MRPL57, PXDN, TGFBR2, COMMD3-BMI1, NCAPD2, ITGAV
Column: EMBR-22-e50193-s003.xlsx-Dataset_EV2-Unnamed_46
Caption: 2 and adj. P‐value < 0.05, including those associated with EMT (Gröger set, Dataset **EV2**)  Dataset EV2  Click here for additional data file

Genes (19): TM4SF1, CPED1, DUSP6, TRIM55, ARHGDIB, SRGN, NLRP3, EVI2A, NALCN, VEPH1, ID1, ROBO4, FGF1, ANGPTL4, SERPINB7, DNMBP, ID3, INHBA, MPP4
Column: EMBR-22-e50193-s003.xlsx-Dataset_EV2-Unnamed_52
Caption: 2 and adj. P‐value < 0.05, including those associated with EMT (Gröger set, Dataset **EV2**)  Dataset EV2  Click here for additional data file

Genes (32): SYT12, IDI1, MATN2, CDKN2B, CSDC2, STARD4, SREBF1, P3H2, CLIC3, P4HA1, LRIG3, KRT80, DYSF, TNFRSF9, SDC2, FADS2, SMIM14, HMGCS1, PDGFRB, SREBF2, NPPB, VASN, JUND, TACSTD2, LDLR, HES4, CXADR, TGFB2, PDK1, MAP3K7CL, CXXC5, FADS1
Column: EMBR-22-e50193-s003.xlsx-Dataset_EV2-Unnamed_53
Caption: 2 and adj. P‐value < 0.05, including those associated with EMT (Gröger set, Dataset **EV2**)  Dataset EV2  Click here for additional data file

Paper: PMC8366456 (part 3 of 3)
